Paper: PMC3209510
Source: Rummagene, which extracts columns of genes from supplementary tables. Genes are given as human symbols even where the study used another organism, and not in the table's order.

Column: v1.xml-Table_1-Specimen
Genes (5): C2 C3 C4A C5 PSEN2
